Paper: PMC13672319
Source: Rummagene, which extracts columns of genes from supplementary tables. Genes are given as human symbols even where the study used another organism, and not in the table's order.

Column: Table1.xlsx-Table_S2_70_gene_program-gene; Table1.xlsx-Table_S4_state_centroids-gene
Genes (70): ADAT1 ADAT2 ADAT3 ALKBH1 ALKBH3 ALKBH8 ANG BDP1 BRF1 CLP1 CTU1 CTU2 DUS1L DUS3L ELAC1 ELAC2 ELP2 ELP3 ELP4 GTF3A GTF3C1 GTF3C2 GTF3C3 GTF3C4 GTF3C5 GTF3C6 MAF1 METTL1 NSUN2 POLR3A POLR3B POLR3C POLR3D POLR3E POLR3F POLR3G POLR3GL POLR3H POLR3K PUS1 PUS10 PUS3 PUS7 QARS1 QTRT1 RNASEL RNASET2 TRDMT1 TRMT1 TRMT11 TRMT112 TRMT2A TRMT2B TRMT5 TRMT6 TRMT61A TRMT61B TRNAU1AP TRNT1 TRUB1 TSEN15 TSEN2 TSEN34 TSEN54 TYW1 TYW2 TYW3 URM1 WDR4 YBX1
